Paper: PMC9810142
Source: Rummagene, which extracts columns of genes from supplementary tables. Genes are given as human symbols even where the study used another organism, and not in the table's order.

Column: fphar-13-1079511.nxml--Target
Caption: 25 groups had good binding activity. The top five results were selected and analyzed. **Table 3**  Molecular docking binding energyERBB2CASP3TNFGAPDHSRC
Genes (5): SRC TNF GAPDH CASP3 ERBB2
